Paper: PMC12884783
Gene lists read by software from the paper's tables and supplementary files (Rummagene). Names were converted to human gene symbols, whatever the organism studied; row order is not kept.

Column: ADVS-13-e13439-s001.docx-1-Page_No
Genes (11): RPS18, RPS20, RPS27, RPS25, RPS21, RPS19, RPS17, RPS24, RPS26, RPS23, RPS28
